Gene lists read by software from the paper's tables and supplementary files (Rummagene). Names were converted to human gene symbols, whatever the organism studied; row order is not kept.

Genes (6): COPS4 COPS5 COPS7A CSN2 COPS6 COPS8
Column: 1471-2199-12-15.nxml--Primer
Caption: Gene-specific primers with the expected product of 1**2**  Primer pairs for reverse-transcriptase quantitative PCR and RACE-PCRReverse-transcriptase quantitative PCRCSN2CSN4CSN5CSN6CSN7ACSN8SUMO-1ZipperEF-1αRACE-PCR

Paper: PMC3094230
